Paper: PMC12372887
Source: Rummagene, which extracts columns of genes from supplementary tables. Genes are given as human symbols even where the study used another organism, and not in the table's order.

Column: sciadv.adx2434.nxml-Table_4-Gene
Genes (14): LPIN2, PFKFB2, TBC1D15, PLIN5, EHHADH, TBC1D17, AVPR1A, ADORA2B, PLIN4, HPGD, LIPE, HMGCR, HAL, SP1

Column: sciadv.adx2434_sm.pdf-3-Gene
Genes (8): FN1, NEK2, DSN1, CENPI, CENPW, CENPE, MASTL, SPC25

Column: sciadv.adx2434_sm.pdf-6-Unnamed_0
Genes (30): TBK1, DDR2, HIPK3, RPS6KA1, PTK6, PDGFRA, CAMK1, MAPK7, MAPK15, BRSK1, NUAK1, MAPKAPK2, BRSK2, STK24, TEK, IRAK1, CSK, MAP4K3, MELK, MINK1, RPS6KA5, CHEK1, MARK2, PDK1, TTK, PAK4, TESK1, PHKA2, STK26, MARK1

Column: sciadv.adx2434_sm.pdf-7-BTK
Genes (22): HIPK1, ULK1, STK3, SYK, MAPK10, TGFBR1, STK33, TTBK2, PKN2, DAPK1, TSSK1B, PIM1, PAK2, JAK3, RPS6KA3, INSRR, CHEK2, RPS6KB1, MAP3K9, CLK2, DYRK2, MAPK8

Column: sciadv.adx2434_sm.pdf-8-CK1γ2
Genes (31): MAP2K6, MAP2K1, NEK6, PAK5, SIK3, SGK1, MARK3, PLK1, YES1, PKD1, MAP2K2, MKNK2, WNK1, TTBK1, ZAP70, DYRK3, MAPKAPK5, MAP3K5, ULK2, MAPKAPK3, DYRK1A, MAP3K1, INSR, EIF2AK3, RIPK2, STK11, GCK, MARK4, MAPK3, PIM3, MAP4K5

Column: sciadv.adx2434_sm.pdf-9-PAK6
Genes (26): CHEK1, HIPK2, MINK1, MKNK1, YES1, GCK, SYK, TLK1, IRAK4, PTK6, TSSK1B, DYRK2, SIK2, NUAK1, ULK2, CAMK1, MAPK7, OSR1, IRAK1, MAPK1, PIM2, MAP4K3, SRPK1, ERBB4, RPS6KA1, ULK1

Column: sciadv.adx2434_sm.pdf-10-CK2
Genes (31): TTBK2, SIK2, PAK5, MELK, TESK1, DYRK3, PDGFRA, MARK3, STK24, MAP4K5, MAP3K9, MARK2, MAP3K5, NEK6, SIK3, PKD1, PAK2, INSR, STK33, MAPKAPK2, CHEK2, PIM1, HIPK1, DDR2, MAPK15, MAP3K11, PDK1, TBK1, MAPKAPK3, INSRR, PKN2

Column: sciadv.adx2434_sm.pdf-11-MARK1
Genes (25): MAP2K2, PAK4, HIPK3, SRPK1, RPS6KB1, ZAP70, MARK4, MKNK1, TEK, MAP2K1, STK3, MAPK3, BRSK1, TLK1, STK11, BTK, MKNK2, RPS6KA5, STK26, PAK6, DYRK1A, MAP3K1, ERBB4, CLK2, MAP2K6

Column: sciadv.adx2434_sm.pdf-12-JNK3
Genes (20): EIF2AK3, TTBK1, TGFBR1, PHKA2, CSK, WNK1, SGK1, MAPKAPK5, MAPK8, OSR1, RPS6KA3, PIM2, MAPK1, HIPK2, JAK3, RIPK2, BRSK2, PIM3, PLK1, DAPK1

Column: sciadv.adx2434_sm.pdf-22-Gene_Name
Genes (28): LGMN, COLEC12, PLCE1, CCDC47, AJUBA, FAM13B, MAL2, TP53, BCL3, CLMN, KLF2, TRIM8, SPTLC2, PACSIN2, ZFP36, UBXN7, ARL6IP5, MAP7, FIGNL2, IGSF8, DHX9, PRUNE1, PREP, ADAMTSL4, LAMTOR1, CCNI, RAD18, TIMP3

Column: sciadv.adx2434_sm.pdf-23-RPL7L1
Genes (28): OCLN, ZC3H6, STAT5B, ERH, FOXK1, TAP1, GUCD1, IDH2, HPS4, NACC1, ODC1, SREBF1, C2CD2, TTBK2, CDC34, CNIH1, ITGA5, MAX, SMG1, CTH, BID, NR6A1, ABCE1, PLIN5, EIF4A2, MTAP, SIGMAR1, H1-2

Column: sciadv.adx2434_sm.pdf-24-TMEM62
Genes (28): BCL7A, HDAC5, GPATCH4, SRSF10, HEATR3, ACIN1, PI4K2A, SELENOO, RAB30, SSR2, FGFRL1, TFDP1, MGAM, MESD, OMA1, NAGLU, ZBTB7C, BUD31, BBX, PLIN4, TAX1BP1, TNPO3, HSPA5, EZH1, EHHADH, BMAL1, HEXIM1, CYTH2

Column: sciadv.adx2434_sm.pdf-25-FNTA
Genes (28): DACT2, PNPLA2, RNF31, WEE1, KCTD13, TBC1D17, CIRBP, CBX7, PTBP3, SUCO, AMOT, ATP8B1, SERINC5, CAMK2D, PIM1, NIF3L1, MMP19, OTUD6B, MRTO4, GTF2F1, SCARA5, AMOTL2, ZRANB1, TXLNA, EZR, HNRNPC, H2BC6, SNRPD3

Column: sciadv.adx2434_sm.pdf-26-GAB2
Genes (26): SMC4, SASH1, CNN3, TTC23, TMEM106B, TSR1, GPRIN3, MYO1E, DKC1, AGAP1, H2AC25, NR1D2, NOP56, KDM7A, RNF185, FCGR2B, POLR3G, PSAT1, SMC5, SLC45A3, ALYREF, RAD54L2, PHIP, CAMK2N1, RBM19, SLC16A10

Column: sciadv.adx2434_sm.pdf-27-CCDC115
Genes (28): SEPTIN11, ZFP36L1, PHF1, PSMD6, G3BP1, PSPH, UCK2, PPP1R10, PPIL1, AIMP2, SLC10A2, PRPF31, NUDT18, HECA, ITPA, SCP2, TBC1D15, DDX39A, WARS1, TRIM24, CYB5R1, REEP4, CHSY3, HMGCS2, ITPKC, RBMXL1, PPP1R3G, SLC1A4

Column: sciadv.adx2434_sm.pdf-28-DHX33
Genes (29): GLCE, DDX39B, PSD3, ARNT, TSPAN12, PTK2, SF3B4, RHOBTB1, CACTIN, PPP1R14B, KDELR2, MAT2A, TTC13, IRGQ, DCUN1D2, EHD1, ERLIN1, RASSF3, BLM, TEF, BIRC3, DYNLL1, USP10, ISG20L2, PDZD8, EXOSC2, DNAJC5, SEL1L, DYRK1B

Column: sciadv.adx2434_sm.pdf-29-KLF11
Genes (29): IL23A, MLX, DENND5B, ECD, ANTXR2, HNRNPDL, PLPP6, CEP120, RGS16, LEO1, FBXO31, MOB3A, H3C15, CLN6, EEIG1, CLDN23, HSD3B7, ATG2A, OSGIN1, TLR2, TAF2, DNAJA1, RGL3, NR1I2, GOLGA2, CLCN3, RARS1, CPT2, DGKQ

Column: sciadv.adx2434_sm.pdf-30-OSTC
Genes (29): PSKH1, CDK19, SLBP, PALS1, ANKHD1, CDC42SE1, GCC2, E2F4, SQSTM1, PPARA, MSANTD4, KLHL24, SLTM, CEP131, NOL12, RAB5B, CREBZF, ZBTB18, ESRP2, AHCY, EBNA1BP2, ECI2, ZFHX3, IRX3, OPLAH, PPP2R5B, FST, SAR1A, RBL2

Column: sciadv.adx2434_sm.pdf-31-HPGD
Genes (27): GLUL, CAD, NCBP1, CDT1, ELL2, RBBP6, SRGAP2, TSC1, TMEM222, S100A10, DNAJC11, ARHGEF10L, MECP2, MFAP3, AMD1, RNF144B, CCDC86, AKAP8L, NR2C2, TRAM1, TMEM87B, TUBA1C, VAT1, IRF6, USO1, SELENOP, HUNK

Column: sciadv.adx2434_sm.pdf-32-NOLC1
Genes (29): TIMM29, JPT2, PTPN2, NCOA5, FURIN, NOP58, CIC, RRS1, FBXO9, GATD1, H2AC19, FADS3, ZBTB4, YARS1, WSB1, ADAM17, SOCS2, PHF13, SRSF9, ELK4, TMC7, FYCO1, SLC38A7, DSC2, DENND3, FEZ2, PRKAB2, ATAD2, TRIOBP

Column: sciadv.adx2434_sm.pdf-33-FBXL20
Genes (28): LSM1, HOGA1, ZXDC, TNS1, EMC8, RUVBL2, HSPH1, SNU13, SBNO2, CHCHD4, ABHD17C, CBX2, RHBDD1, DMXL2, CDO1, SRRM1, STIM2, INTS2, SLC37A1, RNF214, TXNIP, CCDC137, PHLPP1, NIFK, HNRNPM, PRPF38B, ATP6V1E1, ATP6V0D2

Column: sciadv.adx2434_sm.pdf-34-MARK4
Genes (29): IFNGR2, RNF38, AVPR1A, PEX19, TOM1L2, PLEKHG5, RIN1, CHORDC1, USP28, TK2, NCBP3, CFAP20, DECR2, UBALD1, CUL9, NFKBIA, SNX21, SETDB2, E4F1, TRMT2A, CREB3L3, GTF2H3, CAB39L, ELAVL1, HNF4A, RSF1, CBX1, SP1, PIM3

Column: sciadv.adx2434_sm.pdf-35-BACH2
Genes (27): TNIP2, PDCD4, GAREM1, MAST3, MEGF9, DNAJB14, RALGDS, HPCAL1, CHD2, TLCD5, NOP2, FRS3, DIDO1, CDC42EP4, CCNT2, NPM3, METTL27, BSDC1, POLR1G, ARHGAP1, FAM241B, PIK3R1, PLEKHA5, FLOT1, PLK2, GCK, BEND3

Column: sciadv.adx2434_sm.pdf-36-CDAN1
Genes (28): CLDN2, IARS1, NAGA, SH3BP5L, CREBRF, SPECC1L, NAV2, BCAS3, MRTFB, SRRT, METTL13, TRA2A, SMIM3, SLC7A5, TUT4, MCFD2, MAP7D1, SLC12A6, FTSJ3, MARCHF7, ZBTB40, WDR12, VGLL4, SNX13, FABP5, NR2C2AP, SLC16A1, H1-4

Column: sciadv.adx2434_sm.pdf-37-ZBTB16
Genes (27): ARHGAP18, ANGEL1, ADNP2, GPR157, LRRC28, HIF1A, SIK2, MMP15, E2F8, RUSC2, NCBP2, NRBP2, EGFR, NOS3, SLC35A4, CUL2, SPTLC1, ZFAND4, PLA2G12A, GPD2, FXR2, CTC1, SLC25A22, HID1, CSF1, TRA2B, NFIL3

Column: sciadv.adx2434_sm.pdf-38-GLUD1
Genes (28): AMDHD1, KDM3B, NADSYN1, CCAR1, RPN1, NUP210, IRAK2, NIP7, PIP4K2B, ACKR3, ARL14EP, IL12RB1, SMIM29, ARMC6, HOOK2, SLC35B4, ABLIM3, OSBPL1A, PPAN, CLEC1B, MIF4GD, ZFP36L2, TNKS, RRP15, ENPP5, MOV10, MAP3K20, ZNF318

Column: sciadv.adx2434_sm.pdf-39-MAF
Genes (27): ASAP1, ETNK2, CCNYL1, IKBKE, NFYB, MMP24, ABCG8, SPICE1, URB2, STXBP4, BCAR1, GTF2A1, RPS19BP1, RPAP2, CLDN14, TSR2, CEP85L, PLEKHH1, LARS1, DCAF15, PDE4B, PIK3AP1, TAF5L, FOXJ3, LIG1, FRAT1, FNIP2

Column: sciadv.adx2434_sm.pdf-40-ABHD4
Genes (28): SIPA1L3, EPHX2, PIGA, ZBTB10, ERBB3, KLF12, INPP4A, BEX2, EHBP1, SELENOS, FBXO32, MUL1, ANKS4B, POU2F1, AP4M1, DEFB1, ID2, RNF138, PDPR, TRAFD1, GRB10, WNT9A, TMCO6, TBC1D24, NCKIPSD, CALCOCO1, TPST1, SUSD6

Column: sciadv.adx2434_sm.pdf-41-RBM25
Genes (27): UTRN, MAIP1, SSPN, SRSF6, ATG14, SRGN, SLF1, SNX1, RAB11FIP2, RICTOR, SLC9A8, SFPQ, AVL9, IP6K2, LZTFL1, RAB31, STAM, SLC40A1, KLHL21, METTL16, ASRGL1, RAP2B, PPP1R13B, SLC10A6, TXNL4B, RRP1B, SLC41A1

Column: sciadv.adx2434_sm.pdf-42-FRMD6
Genes (25): DLC1, FEZF1, TOX, KCTD17, MGAT5, NFYC, RBM45, SMOC1, MCPH1, CHKA, CDC42SE2, ADORA2B, RMND5A, MGAT1, TMEM39B, KMT5C, RASA3, IDUA, MIPOL1, PLEKHG6, FAM107A, TPM3, HJURP, POLR3E, CBLB

Column: sciadv.adx2434_sm.pdf-43-PANK1
Genes (26): THOC2, BHLHE41, ADORA1, TRIB3, LCORL, MASP1, METTL6, KDM6A, HNRNPH1, PRNP, APOBEC1, TBC1D14, HBP1, CRY2, SFT2D2, GPRC5A, RBM12, GRAMD1A, SLC25A15, RANBP9, TMOD1, BCL9, CPEB2, ARID5B, SEC23B, TAF15

Column: sciadv.adx2434_sm.pdf-44-RPS6KA5
Genes (27): MCC, HR, RBM15, PHLDB1, CAVIN1, GLYCTK, UBALD2, SIN3A, GRWD1, CCL2, RAB32, AKAP8, TEAD3, PLSCR1, ATOSA, H4C8, NR1D1, AGBL5, ENPP1, FAM114A1, FGD3, SLC35A1, UROS, PPAT, CDK6, RRAD, FGFR1

Column: sciadv.adx2434_sm.pdf-45-PAPSS2
Genes (28): KMT2B, PSD4, MAGOH, CHD6, FOXO3, CCNG2, SPATA7, MGAT2, ARHGEF11, GTF2IRD2, H2AC18, BAIAP2L1, PLCG1, PNN, ABTB1, RNF144A, PLK3, LPIN1, ANAPC16, ARL5B, RAD51D, TGFBR2, CYP4B1, HDHD2, RAB9A, CRYBG1, H3C14, ALDH6A1

Column: sciadv.adx2434_sm.pdf-46-B4GALT5
Genes (25): TRAM2, PHF10, TMEM184C, TSC22D1, PER3, PTPN3, TMT1B, ETS1, PIP4K2A, MAP3K6, SLC35B1, RPS6KA2, CIAPIN1, ARL2, SPTBN2, NFKB1, SLC41A2, PSMG3, RASSF7, SPHK2, SARNP, DDIT3, CPTP, GAB1, CTPS1

Column: sciadv.adx2434_sm.pdf-47-FRAT2
Genes (25): IVNS1ABP, NABP1, POP1, NEK7, LYNX1, ACAA2, GALNT15, BTBD8, SERPIND1, ZER1, CKAP5, INTS15, CLEC16A, MTHFR, KCTD5, FMO4, CGN, GAS2, TRIAP1, HECTD3, ARHGEF26, NFKBIZ, DUSP10, PTPN21, SETD7

Column: sciadv.adx2434_sm.pdf-48-POLD3
Genes (29): IL17RA, ARHGEF40, ARRDC2, CECR2, CCDC28A, TIMM22, PDSS1, TNRC6B, FOSL1, PDK4, MAGT1, ORAI1, PPIP5K1, HAL, TRIM23, POLR2D, ADISSP, OTUD1, SERTAD2, RAB23, ASNS, PLET1, RGL1, TCP11L2, TEC, KCNN2, SCMH1, LOXL4, N4BP2L1

Column: sciadv.adx2434_sm.pdf-49-UTP4
Genes (29): CWC25, MAF1, MPHOSPH6, TSHZ1, TCTN3, PROX1, PEX12, RIMOC1, SPCS3, MAP3K5, MAP3K21, ADAMTS1, ATG16L2, RRAS2, PRKRA, PHF8, CLASRP, PLEKHA7, MED22, EXTL2, POLR1H, RRP12, LINS1, CDIN1, SPCS2, ALDH18A1, PROB1, GNE, UBE2G2

Column: sciadv.adx2434_sm.pdf-50-NFKB2
Genes (27): AASS, PTPRE, CITED2, NPR2, IL1RN, ABCD4, HSDL2, GAR1, GALNS, LACC1, TGFBR3, SH2D4A, COMMD9, OVCA2, YPEL3, ATE1, CBX5, SNRNP48, POU6F1, LRATD2, STK40, RNF125, MALT1, ZMYM5, GPATCH3, KLHL8, EMP1

Column: sciadv.adx2434_sm.pdf-51-FOXA2
Genes (28): TES, FOXO1, SPSB1, ARID5A, STRADB, NUDT22, BCKDHA, RBMX, SMAD7, BCL2L14, UEVLD, FBXO30, KIF3C, TACC2, TFPT, CCDC174, LDAH, CAMSAP3, NME6, FN3KRP, HNF1A, RAB40C, NADK2, ITGAV, PHLDB3, ANPEP, ARHGAP24, LRRC8D

Column: sciadv.adx2434_sm.pdf-52-TMEM8B
Genes (27): SOX13, TMEM51, TAPBPL, MINDY2, UBA5, SLC2A8, SNRPD1, KLF4, FBXL8, TSC22D2, TMEM37, NBR1, PLEKHM1, PTP4A3, SORBS2, ACTMAP, STARD5, CHPF2, MIX23, ADD3, DHX40, G6PC3, KBTBD8, TEAD1, DHCR24, PLXNB1, SP4

Column: sciadv.adx2434_sm.pdf-53-NR3C2
Genes (26): PGF, PITPNM1, TAB1, SDS, KYAT3, POLR1E, MRAP, S1PR2, H1-3, RFX1, PPP4R4, MYBL1, MIDEAS, IRF5, NR4A1, PODXL, LRRCC1, LPIN2, GRB7, JMJD4, AHNAK, DCP1B, ALG2, CDR2L, FAM117B, SLC25A33

Column: sciadv.adx2434_sm.pdf-54-BMP8B
Genes (26): IL4I1, FEN1, S100PBP, DCAF6, LMNB2, PHKA2, SHMT1, HSPB8, SSH2, CABLES1, ZBTB1, MFSD12, FADD, MNMIP1, RBM38, NLRX1, NRG4, FKBP5, EPB41L1, THNSL1, ALDH1L1, PCNT, DDX31, PLEKHO1, MAD1L1, ZHX3

Column: sciadv.adx2434_sm.pdf-55-HHEX
Genes (26): RGS12, SHB, BCO1, NEK2, TCIM, PLEKHG3, CXCL16, CBR4, GNPDA2, NPAS2, NTAQ1, SLC25A47, ATG13, RSAD2, CDA, GPR146, FZD5, NEDD4L, PFKFB2, PCYOX1L, CCDC9B, TNFRSF1B, TTLL1, ADCY6, ASPG, ALMS1

Column: sciadv.adx2434_sm.pdf-56-COQ8A
Genes (24): GPX3, PHAF1, ECT2, SHC4, GET1, ZSCAN2, MYH14, CD68, BAMBI, ARHGAP27, RAB17, SPECC1, ARHGAP19, TFCP2L1, CLCF1, RNF215, SLC46A3, QTRT1, MLEC, METTL17, PRKCZ, STX11, FOS, KIF20B

Column: sciadv.adx2434_sm.pdf-57-LBHD1
Genes (23): SEC31B, H4C9, WDR4, MNT, CD276, ALPL, BHLHA15, TOE1, ADARB1, F8A1, CHD1L, ENG, FHL3, WDR37, KLRG2, CREM, INTS7, GATA6, PIAS3, CBFA2T2, TCAIM, SNX29, CLDN5

Column: sciadv.adx2434_sm.pdf-58-ESM1
Genes (26): RELB, N4BP3, PHLDA2, PXYLP1, CERS6, ANKRD46, VRK2, SESN1, MYLIP, FXYD5, STK38L, TRIM46, ST3GAL4, ASTN2, SLC16A12, ICAM1, WDR19, ABCG5, MGA, NUMBL, ADM2, SEMA3F, SLC2A2, C2CD5, ARSG, RBM4

Column: sciadv.adx2434_sm.pdf-59-Unnamed_0
Genes (25): LRIG1, NFKBIE, SKA2, RUNDC3B, CCDC14, CTDSP2, MMP14, SLC8B1, GRAMD4, GABARAPL1, NIPAL1, ABCA6, ACSM5, PEG3, SYNPO, ALPK1, ANKRD54, MYCL, TERT, DFFA, BHMT2, TLR3, ELOVL6, MED30, PLEKHG2

Column: sciadv.adx2434_sm.pdf-60-HSF4
Genes (26): ANGPTL6, LSM11, EDNRB, OGA, EZH2, TRIM45, ARID3A, FBXL12, BCL6B, ABRAXAS1, HMGB2, GPR39, IL17RD, HDAC11, ARL4C, DNMT3B, PARP12, GRK3, PLCL1, DPH2, PCMTD2, NEURL3, ABCA1, TCEANC, SNTB2, PLAT

Column: sciadv.adx2434_sm.pdf-61-ACACB
Genes (24): KIT, ARRDC4, UNC5B, PLEKHA6, ANXA9, TSKU, UNK, RHEBL1, PLEKHN1, HMGXB4, PTTG1, MRNIP, BTG1, TCAF1, IRF2BPL, TFDP2, DSN1, CIMAP1B, LIN9, PRR3, BORCS5, DUT, GPSM1, MAPK4

Column: sciadv.adx2434_sm.pdf-62-D930048N14RI_K
Genes (25): GDF15, MAB21L3, HPS5, PTGFRN, NAAA, TTC7B, SRD5A1, EID1, DUSP4, NAIF1, FAM219A, ENAH, ITPR2, IL15RA, ACVR2B, LMNB1, SLC35G1, HERC6, KRABD3, BTG2, RND1, NUDT16, TIPARP, SLC11A1, MAP2K6

Column: sciadv.adx2434_sm.pdf-63-PXMP4
Genes (24): SIRAL1, DGLUCY, RRM2B, CSRP3, DOK1, HARBI1, CARD14, LY6D, BCO2, CLDN1, ACTN1, SOX17, MAD2L1, MASTL, IFNGR1, ZFP69, PRPSAP2, MMS22L, SUOX, RNASEL, CPS1, MID1, PMP22, WDHD1

Column: sciadv.adx2434_sm.pdf-64-Unnamed_0
Genes (26): CHAF1B, FZD8, RB1, TCEA2, TRIM14, CD36, SKP2, RASSF1, OAS3, LCE1D, PRSS8, NIPAL3, PER1, FAM110A, KIF21B, POLI, TGFB1, NUAK1, SIRT1, PAOX, CHRNB1, HES1, HHIPL1, MAP3K8, OXLD1, FMO5

Column: sciadv.adx2434_sm.pdf-65-JPH1
Genes (25): DHFR, SYDE1, IDO2, ARF4, SLC38A4, NFXL1, MSH2, DUSP14, GREM2, CDR2, TRIM63, TRIM65, PFKM, CNNM4, MTURN, PHC1, NUP35, GCNT2, STARD4, ERFE, HGF, APPL2, TNFAIP3, ACOT1, GFOD1

Column: sciadv.adx2434_sm.pdf-66-MANF
Genes (29): DCTD, ZBTB37, ADAMTSL5, PELI3, ACTR6, ZFC3H1, APOLD1, SHLD2, ARRDC1, ARAP3, CPM, IGFBP1, AQP1, PLEKHA4, ZMYM3, PUS7L, CAPG, ST6GALNAC4, NECAB1, RP2, HPD, AHR, FMNL2, SLCO2B1, PCBP3, AZIN2, KIF24, SNTB1, HACL1

Column: sciadv.adx2434_sm.pdf-67-LRRC61
Genes (24): DNAL1, PLAGL1, ZBTB25, MGAT4C, ARL4D, BCL2L11, TMPRSS2, FOSL2, DDX60, TEDC2, MED27, TMEM138, POLR3GL, PHLDA1, ZKSCAN7, HMGCS1, PALMD, TRMT61B, AGFG2, FGB, LEPR, VEGFC, SEMA3B, BAG2

Column: sciadv.adx2434_sm.pdf-68-Unnamed_0
Genes (24): DNAJC27, CD55, DAPK2, HOMEZ, CAMK2N2, SENP7, SLC20A1, INSIG2, HMOX1, MAP3K13, AKNA, TSPAN7, SERTAD1, GEMIN6, FGA, SHANK3, DGAT2, UTP14C, SLC16A7, CDCA7, CASZ1, ABCD1, TBC1D30, NEIL2

Column: sciadv.adx2434_sm.pdf-69-CEP70
Genes (21): CKAP2, BCDIN3D, AKAP7, ACSM3, MTFP1, EPS8L1, MITD1, THBS1, TYMS, SP140, GPCPD1, CYREN, TDO2, GDF10, PREX1, PABIR2, CRIP2, CLDN4, RAB7B, BTC, ELP6

Column: sciadv.adx2434_sm.pdf-70-DGKH
Genes (22): SGK2, ARHGAP45, SGCB, FAM171B, IFRD1, SALL1, NGEF, TCHP, LUC7L3, ZC3H12A, CCDC34, CCDC126, GLIS3, PPP1R18, MYO7A, TMPRSS11F, MERTK, HJV, CPNE1, GSTT2, ADAMTS4, SLC16A6

Column: sciadv.adx2434_sm.pdf-71-ARL13B
Genes (25): GAS2L3, ARID3B, PROX2, GRIK5, STRADA, RNF135, CLEC4F, DLG3, FILIP1L, NAP1L3, TBL1XR1, NIBAN3, JAG1, INIP, CD28, SORBS3, DHTKD1, RBM14, ABCC4, RNF152, AGO4, ST14, LRIG3, OSBPL7, NR1H4

Column: sciadv.adx2434_sm.pdf-72-MKS1
Genes (26): LRRK2, ANK3, JADE2, NTN4, NHERF2, H2BC21, GADD45B, EEF2K, AFAP1, CDC42EP2, CRTAP, PRC1, H4C14, BAALC, IL1R1, CREB3L4, LRTM2, TCEAL1, CAMKK2, H2AZ2, FZD7, JAM2, IRS2, RELT, CCDC122, CLN8

Column: sciadv.adx2434_sm.pdf-73-PLPP3
Genes (23): SEMA6D, JRKL, TRAPPC2, RSRP1, CNTROB, ARV1, RCCD1, H2AC6, HAMP, PPARGC1A, LHFPL2, CMBL, SPC25, MCM8, ADSS1, ZNF296, ICAM2, ADGRL4, CHST13, LDB2, CDC50B, NUP37, GCLC

Column: sciadv.adx2434_sm.pdf-74-PACS1
Genes (25): ITGA2, ASAP3, MXD1, RILPL1, HSCB, ID4, ADCY4, TMEM176A, MTHFS, TRIM7, MAP3K9, BMP2, GCNT4, SLC18B1, KLF5, ERO1A, THRSP, NLRP12, SRGAP3, ORAI2, CSDC2, CPN2, RAP1GAP, CELSR1, KLHL26

Column: sciadv.adx2434_sm.pdf-75-SUV39H2
Genes (22): ZC3H8, GLS2, ENPP3, MARCKS, DNHD1, SH2B2, ABI2, PLAC8, CCL7, TGM1, ARHGAP44, FAS, COTL1, MIS18A, EHD3, EGLN1, SH3BP4, PAQR3, TNFRSF21, ARHGEF15, CLEC4G, NOTCH1

Column: sciadv.adx2434_sm.pdf-76-DNAJC28
Genes (21): TRAF1, SH2D4B, P4HA1, NMRAL1, CCDC125, USP18, FHDC1, CEP78, BBOX1, ADAP2, LRRC14B, ZXDB, USP27X, SLC7A1, GALE, TSPYL2, PSRC1, PDZK1IP1, EIF4EBP3, ANGPTL2, LMBR1L

Column: sciadv.adx2434_sm.pdf-77-IQCB1
Genes (22): IFI44, KCTD7, FIBIN, FAM110C, FANCG, ARHGEF10, GYS2, SIX5, PTPDC1, CXCL1, SYNM, ITGA10, CSN3, EPB41L4A, TLR4, SIGLEC1, CLEC1A, HPDL, IL6R, CCDC92, FOSB, CXCR4

Column: sciadv.adx2434_sm.pdf-78-RAPGEF4
Genes (20): SHISA9, ZC2HC1A, ANO2, XRCC2, NCAPH, USP35, A1CF, TPCN2, BMP4, MCAM, P2RX7, ANKRD23, SLC25A45, SLC17A4, USP43, NOL3, THSD1, WDR90, STRIP2, ASB11

Column: sciadv.adx2434_sm.pdf-79-MORC4
Genes (21): CCDC87, MRC1, ODAD4, LAD1, SLC43A2, ZFR2, RIN2, DDR1, OCIAD2, CD109, MYLK, VWCE, PCGF1, HSPA1B, TBC1D1, CASTOR1, ADAM15, B4GALT6, SLC15A2, HELLS, DND1

Column: sciadv.adx2434_sm.pdf-80-GM12258
Genes (24): MRGPRE, FAM43A, RASGEF1B, SLC7A11, RNF145, DENND2B, UCP2, NIBAN1, GPAT3, CEP112, STAB2, PRKAG3, SYTL4, PRICKLE3, RPIA, SPAG1, TMEM184A, UPP1, RECQL4, CACHD1, SLC7A7, MAP9, EIF5A2, CENPE

Column: sciadv.adx2434_sm.pdf-81-AK4
Genes (20): CARF, DBP, CIART, TFRC, ARHGAP33, MMRN2, PIK3R3, ULK1, CD5L, SCARA3, ISG20, FLNC, FRY, H4C4, PKMYT1, DENND4B, ARMC7, CCND2, HHIPL2, CERKL

Column: sciadv.adx2434_sm.pdf-82-GIMAP9
Genes (19): PLP1, IL3RA, TRIM16, MVD, WASF1, CAPRIN2, CCDC15, SYBU, SEMA4C, INHBE, RAD51B, CYP26A1, PIK3C2B, HRK, PIGH, LNX1, GARIN5A, BMF, PLCB1

Column: sciadv.adx2434_sm.pdf-83-DLGAP5
Genes (20): TRPM4, PATZ1, RAI2, EVA1C, PWWP3B, OLFM1, UBTD2, CREB5, MT-ATP8, TBX2, SPACA6, SERPINH1, EXTL1, COL20A1, ARHGEF16, GPRASP3, IFT80, FAM167B, SOCS3, RGS20

Column: sciadv.adx2434_sm.pdf-84-SLC25A29
Genes (24): NRIP2, PEG10, EGLN3, GLIPR2, RTTN, PRX, CALCRL, TLE2, COL27A1, TBC1D2, MEST, HAGHL, ARHGAP11A, BBS2, TNFRSF14, RAP1GAP2, TMTC4, CYP26B1, RIPK3, BMP10, UNC119, AQP11, FOXRED2, SPATA2L

Column: sciadv.adx2434_sm.pdf-85-GM39460
Genes (17): CEMIP, WFIKKN1, GSTM3, WDR47, FGFR2, ABHD15, CCDC73, CDH24, AP3M2, CCM2L, HKDC1, TGFB2, CHRNA4, GIPC2, KCNJ2, METTL15, ADGRE5

Column: sciadv.adx2434_sm.pdf-86-LAMC2
Genes (20): LIF, DEPP1, ZFP28, SOX12, FAM161B, KLHL3, NOD1, LAMA3, DIXDC1, PLCD3, ZFP90, PM20D2, ETFBKMT, HECTD2, SLC17A1, GPIHBP1, SLC37A4, CFHR1, GNB5, AURKA

Column: sciadv.adx2434_sm.pdf-87-Unnamed_0
Genes (17): BUB1B, UBE2T, LRAT, TMIE, MAP2, CPSF4L, STC2, FYB1, ACYP2, CDKN2D, GDF9, EDA, PGAP4, CCDC152, LRRC56, TNFAIP2, OPHN1

Column: sciadv.adx2434_sm.pdf-88-TIGD5
Genes (16): SRD5A2, ZC3H12D, KCNV2, SOX5, SYTL5, ADAM8, SAXO6, SPIRE2, CMC2, SLC12A5, IMPG2, CRYAB, H2BC3, TAFA5, OLFML2B, KLF15

Column: sciadv.adx2434_sm.pdf-89-ZFP956
Genes (19): RPGRIP1, LEAP2, RPP25, TRIM62, CD274, ELK3, TMEM151A, HAP1, NEK3, SRF, PCLO, SLCO3A1, TULP3, MSANTD1, CHTF18, ST8SIA4, TRIM17, STARD9, ARMCX4

Column: sciadv.adx2434_sm.pdf-90-4933411K16RI_K
Genes (17): ABCG1, RAD54B, SLC4A8, DDIAS, ATP8B4, BMP6, CDK1, OMP, LOXL2, ZMYND15, NEU3, PER2, POU2F2, SPIN4, IL18, LIME1, SCHIP1

Column: sciadv.adx2434_sm.pdf-91-Unnamed_0
Genes (19): DCAF12L1, DMTN, NEDD9, GLTP, GRIA3, TOP2A, PRSS56, SEMA6A, DSEL, SHROOM4, ARG1, GIMAP5, BFAR, LDLRAD4, B4GALNT3, HSPA14, CERK, MX2, DOCK10

Column: sciadv.adx2434_sm.pdf-92-CFAP20DC
Genes (14): CD24, RNF183, BARD1, FOXQ1, WDR93, RGS1, ARRDC3, SLC23A3, NRARP, IL2RG, CCL3, FMN1, GNG2, PRDM1

Column: sciadv.adx2434_sm.pdf-93-2010001A14RI_K
Genes (15): BBS9, CXCL10, TMEM132E, RASGRP3, TESMIN, ALDOB, C1QTNF12, CCNA2, SASS6, FAM227A, CD300E, RPS6KL1, CITED1, MUTYH, EMILIN1

Column: sciadv.adx2434_sm.pdf-94-Unnamed_0
Genes (17): PKM, GNAT2, NAT8, KIFC1, EXOG, RERG, ANKRD37, IL22RA1, OVGP1, FAM110B, ANKRD55, C1QTNF6, BRCA1, TMEM17, SPATA24, ADRA1A, NOS1AP

Column: sciadv.adx2434_sm.pdf-95-CDNF
Genes (17): LMNTD2, ABLIM2, NALF2, KCNJ8, CENPW, PXDN, PTGES, CCDC88B, HK2, PLVAP, PKN3, SPRR1B, CKAP4, PRELP, FGD5, TEDC1, HMCN2

Column: sciadv.adx2434_sm.pdf-96-DAPP1
Genes (21): SMAD9, ZNF250, ATP2B4, OSBPL3, FNDC10, MYH7B, ZKSCAN4, SDC3, H4C1, PREX2, PLEK2, CDCP1, IRX5, PDE4C, MYCT1, APH1B, LGALS4, E2F2, MAPK11, PDGFRA, ETV4

Column: sciadv.adx2434_sm.pdf-97-ADGRG3
Genes (17): B3GNT3, PDE5A, PKP3, EFNB2, CDC7, MATCAP1, YDJC, KDR, HTR2B, PFKFB1, ADAT3, FGF21, DUOX2, NEMP2, SLC30A3, ERCC6L, EFNA3

Column: sciadv.adx2434_sm.pdf-98-ACE
Genes (18): CFAP141, SEMA6C, ESR1, CCN4, ENTREP3, ADGRG1, SERPINE1, ZFP30, GUCA1B, ECSCR, TMEM26, C3AR1, MINDY4, CDCA3, GNAL, MBP, ZBTB8A, CENPA

Column: sciadv.adx2434_sm.pdf-99-RNF157
Genes (16): FGD1, MSANTD3, DLL4, ONECUT1, YJEFN3, SPON1, ANLN, ADAM23, TWIST1, LRRC70, UST, ID1, HIVEP3, PTPN13, MBNL3, GPR35

Column: sciadv.adx2434_sm.pdf-100-STC1
Genes (17): GIMAP4, MCUB, SLC7A4, MAPK12, GPSM3, XRRA1, HSPA1L, FAM167A, DUSP6, PLEK, CD207, INAVA, CHST2, DPYSL3, FGR, EXOC3L2, NT5E

Column: sciadv.adx2434_sm.pdf-101-Unnamed_0
Genes (19): CLIC5, C1QTNF9, BORA, ELOVL3, SH3KBP1, COL1A1, LRRC27, MIS18BP1, FPR1, GJA4, B3GALT9, PDE7B, SLC7A8, LRRC8E, IL16, WHRN, LIN7A, CLEC14A, CH25H

Column: sciadv.adx2434_sm.pdf-102-P2RX5
Genes (20): ITGB2, NDNF, FBXO44, GNG11, ZRANB3, HMGN3, IFIT3, SPTB, PDILT, VIPR1, CTBP2, SLC9A7, TMEM158, TMEM278, WDR5B, MARVELD3, BMP7, ERG, MECOM, FBP2

Column: sciadv.adx2434_sm.pdf-103-EDN1
Genes (16): HTRA1, SEMA4D, MYO15A, ZCCHC3, DNAAF4, RELL2, TIPE1, TMEM86A, SPEF1, PLAU, PTPRC, TRPC1, RACGAP1, FKBP14, NUDT15, SLC16A3

Column: sciadv.adx2434_sm.pdf-104-HEBP2
Genes (14): CLSTN3, SELENON, FAM131A, UNC13D, ACSS3, EMCN, MXRA7, ADAMTS9, MAP3K12, EFNA5, GALNT6, CENPI, SBSN, GPR75

Column: sciadv.adx2434_sm.pdf-105-PLXNA3
Genes (11): RAB38, RGS3, SNTG2, GABBR1, ITPRIP, PDK3, CFP, DRC9, MAGEE1, EMILIN2, LARGE2
